Paper: PMC8445616
Source: Rummagene, which extracts columns of genes from supplementary tables. Genes are given as human symbols even where the study used another organism, and not in the table's order.

Column: elife-68049-fig4-figsupp1-data1.xlsx-ig_4-figure_supplement_1I-Cytokines
Caption: Characterization of metabolism, SASP profile, and alveolosphere formation in Nox4-deficient L-MSCs
Genes (12): DKK1, ANGPTL3, CCL22, CCL17, CXCL1, CD40, TNFSF13B, CCL21, HAVCR1, CCL5, DLK1, IL27
